Paper: PMC9773181
Source: Rummagene, which extracts columns of genes from supplementary tables. Genes are given as human symbols even where the study used another organism, and not in the table's order.

Column: RA-013-D2RA07208D.nxml--Compound
Genes (9): C12orf57, C2, C3, C4A, C5, C6, C7, C9, SUPT20H
